Paper: PMC11627398 (part 3 of 4)
Gene lists read by software from the paper's tables and supplementary files (Rummagene). Names were converted to human gene symbols, whatever the organism studied; row order is not kept.

Column: pone.0315219.s005.xlsx-LIAS-symbol
Genes (2043): OR1F1, CELF2, HSPE1, EXOSC8, PGGT1B, WDR45, RBM12, CMTM8, UBA5, SHCBP1, RBMXL1, CUL2, ZNF763, GNE, GHRH, TRAT1, PTPN4, FAM220A, HLA-DQA1, RRM1, PARK7, AKR1C3, MICOS13, SESTD1, MRPL36, MRPL27, KRT1, USP4, BZW2, UNG, CFD, ITGAV, SLC25A33, LUC7L3, ARL14EP, TAF11, CXCR4, TACR2, RBM38, TMEM69, LCLAT1, NUBP1, RBM12B, ANXA2R, RANBP2, DENND6A, LCK, RARRES2, ATP5PF, ATP5ME, MAN2A1, PCDH1, MRPS10, PHKB, NAA50, NDUFAB1, TBC1D4, FSAF1, TRMT6, DMXL1, MRPL34, SKI, IRF8, EIF3C, RPL39, BTLA, TSNAX, UXT, CPNE2, RUNDC3A, CDCA7L, FBXO11, NBPF10, ARMC1, CA5A, HSPA8, GABPB2, ATP10D, TMEM71, TEFM, SLU7, UBXN7, DDX21, PSMA7, HAT1, RBM4, DOC2B, PLPP6, RPL29, DNMT1, ZNF22, ENY2, SAMHD1, RPL37, BPGM, LYRM7, CDC7, SLC4A1, ICAM2, CLIC2, JOSD1, DNAJC3, CHURC1, BUB1B, LY96, PSMG1, PATE2, IGF2, SEMA6C, GEMIN5, UBQLN2, ADA2, CD3G, NUP85, RBL2, RASGRP1, MON2, WASHC4, SIAH2, NSMF, CD79A, MMUT, GJD4, H1-10, NIP7, RFLNB, PPA2, SPPL2C, ABCD3, ZCCHC7, GPD1L, UBR2, TRNT1, COIL, DLGAP5, CRBN, EID2B, PPWD1, ZNF32, TMEM126A, ITGAE, ZNF587B, LMBRD1, RFWD3, SLC16A6, GGH, SAMD14, CETN3, ATP2B1, MIMS2, NME1, MPHOSPH9, NOB1, CORO1A, TACC1, HMG20A, ACTL6A, SNX9, PPTC7, NAXD, GADD45A, RFC4, UQCRH, ZNF227, SLC38A6, TRA2B, PPIP5K2, MIA2, SLC38A9, HAUS6, SLC35A1, ZC3H14, DBF4, PLXDC2, PFDN5, SNRPD1, DDOST, PSMG3, MYBL1, RPS23, NXF1, TMEM151B, DMTF1, MLLT3, MOAP1, PSMD6, FABP5, ATP5MK, INTS14, ACOT13, PTX3, RPL36AL, KDM5A, STRBP, KLHL7, GPRASP1, EDEM3, NOL11, MDGA1, RPL26L1, CSTF1, RPL7L1, PPA1, SLC39A5, HENMT1, NBEAL1, PRPS2, SRP68, TERF1, TTK, UBR5, PBDC1, FNBP1, CNTD1, CNNM3, DGKA, DFFB, GYPC, CDC16, RNF20, ECI1, PPIL1, ABRAXAS2, SLC25A32, SLC25A5, ZNF205, YWHAQ, CNOT7, KTN1, NSUN5, SOX15, CACNA1F, TYW3, RANBP6, DDHD2, MYCBP2, CCT3, C2orf68, RSL24D1, EFR3A, KRCC1, ZNF12, ADNP, HERC4, MRPL13, PHF5A, NGDN, SEC16A, HMGCR, ZNF566, MTLN, OMA1, SYK, RFK, HBE1, EIF3H, JSRP1, ZNF350, EEF1G, UBE4A, RPL9, GZMA, LRRN3, RAB11FIP2, TRIAP1, THEMIS, ANP32E, TMEM87B, ZNF721, KGD4, NOL7, EPB42, RSKR, RNF4, NAE1, PSMA4, TRA2A, ZBTB1, PURB, UBLCP1, NSRP1, LYSMD3, HPS5, ORC3, H2AZ2, RBBP8NL, ERH, BCL2L1, DNTTIP2, PIGW, GPN1, CRYGC, MS4A3, RCC2, BBS2, MACROH2A1, PSMG2, SIRT1, MFAP1, SCO2, CDR2, NELL2, GON7, ZAP70, OXA1L, DPM3, DERA, LPXN, TUT4, FXYD3, MRPL54, NUDT15, NIT2, SUN1, HAGH, TRIM33, RAPGEF2, BACH2, ZNF83, CAMLG, SMARCAD1, LSM7, GTPBP8, MAGT1, ARID4A, SCP2, PTRHD1, PRC1, AQR, A4GALT, PCYOX1, NIPSNAP3A, TCEAL4, YEATS4, NOC3L, CR1L, TIMCC, AKR1A1, PTER, GSPT2, NAA16, PHOSPHO2, FANCL, TRIML2, CDK4, BCL11A, CYSLTR1, RPL11, PRKAA1, AHCY, WDR54, SNRPD2, ITGA6, LRCH1, SECISBP2L, MAGEH1, DUOXA2, ACAP2, NTAQ1, SOD2, ORMDL1, DDX17, ALG9, METTL2A, RPS27L, RALGAPA2, SETD6, VRK1, CSAD, SLC6A7, ENOPH1, RPA2, TXNL1, EGFR, APEX1, STT3B, SHLD2, PMPCA, DDX20, MRFAP1L1, ADAMTSL5, TMEM33, CRNKL1, ZNF593, SLC25A43, NSUN6, NOP58, TNFRSF17, NKTR, ZNF304, FOLR3, EIF3E, PRDX4, ATG4C, SLAIN1, DROSHA, HLA-DQB1, EWSR1, ARV1, DCLRE1C, BEX4, CKS2, EIF1AX, ASNSD1, ZNG1A, NAA35, ZMAT3, SUCLG2, CD36, CLEC2B, ZNF417, MPP1, TRARG1, SMURF2, SENP6, OPTC, EMG1, FAM78A, SDR39U1, PYCR1, EIF2S1, ZNF766, RAF1, FBXO33, RPL37A, PEX11B, UFD1, ZNF329, HNRNPD, RPL14, PIGP, CD48, IQGAP1, REL, DDX39A, YTHDF2, KLRC3, TSHZ1, BTG1, BCAS2, KLK14, SCT, RPS4X, EBPL, TRAPPC12, TRIM56, INTS13, FAM194C, SKIC8, AHCYL1, INTS7, MIS12, ITK, CCNT1, LUC7L2, RPS17, PDZK1IP1, CUTC, CENATAC, RALA, COXFA4, AASDH, TAF1D, CTCF, NOG, RNF145, UFSP2, PIAS1, PCID2, SS18L2, SOAT1, TENT4B, HBZ, NDUFB1, SERINC5, CDK5RAP3, DUT, QPCT, C12orf75, P2RY10, NDUFB9, NPRL3, SPCS1, SNRPD3, CRTC3, GPR146, PRKX, ARHGEF16, PPP1R21, SRARP, MICU2, EIF3D, NME1-NME2, TMF1, COA5, GRK1, SPATA25, GALNT7, COQ2, PTRH2, RWDD4, VAMP8, AMIGO2, CHRND, TOP2A, EIF2B1, ANAPC4, NLRC5, STPG3, FHIT, GPANK1, AGPS, MYO18A, HRH4, PYROXD1, MRPS21, KLF1, PTAR1, ADGRB1, BPTF, TMEM138, NDUFS3, DEK, DMAC1, CX3CR1, ZNF559, RAB39B, EIF3A, RPL4, MTMR6, GXYLT1, SSR4, OSBP2, SF1, TSTD1, NMRK1, SF3A3, NIF3L1, PCDHB12, DBR1, NIPSNAP2, SNRPF, TTC13, DCTD, SELENOH, DHFR, SKA2, B3GNT3, FTO, PLA2G4A, ANKRD9, NPL, ATPAF1, RPLP0, ARL6IP5, SCAF8, SNRPA, MPLKIP, ATG16L2, MRPL1, RCHY1, SET, DGKH, PSAT1, RPL7A, HBP1, ADAT1, MRPL40, G2E3, RPL35, PRRC1, KPNA2, PFAS, SERBP1, SDHAF2, SAA1, ACTL8, FXYD5, SINHCAF, PWP1, RPUSD4, PPIB, DHFR2, PROZ, SOX10, SNAPC2, ASCC2, PIK3C2B, XPO1, SSB, AMZ2, ABRACL, NDUFA12, RPL10A, ERGIC2, NUP107, NACA, MRC2, HSCB, ZBTB41, CRLS1, SMC5, AGXT2, XK, SEC22A, ACVR1, PMAIP1, HAUS1, MMS19, CDKN2AIP, PERM1, NHP2, MLH1, SMIM24, TCL1A, MKRN1, WDR75, EIF4A1, NOA1, UXS1, POLE3, MYC, RPL6, PTP4A2, MDP1, MDH2, CRY1, NEDD1, ARL5A, TRIM28, POGK, HBQ1, SPIN4, TOP2B, TXK, IGFALS, SLC6A19, GGPS1, RIOK2, NASP, METTL23, TNFAIP8, TPR, VDAC2, GMNN, HACD2, PPIL3, MVB12A, MRPS30, LAMP2, MRPL48, APOBEC3A, PHACTR4, YTHDF1, PUS10, MTR, PDHX, GOLGA6L4, PANK4, RPL22, U2SURP, EOMES, HAS1, MIF, BTN3A3, NUDT4, SRP9, RRM2B, CLEC14A, SUB1, TRAPPC8, C12orf43, MAML2, RCSD1, ZNF654, USP24, MRPS6, SEC24B, CCR6, GAR1, PPP1CC, VTI1A, ARHGEF37, SRSF10, GIMAP1, RBM6, RILP, MYH13, CNOT11, RNF135, IFT25, CMTM2, HOMER1, HMGN4, MRPL15, STRAP, FUBP3, UHRF2, MTERF3, ITGB3BP, WDR11, MBNL3, COPB1, LRRC47, NR1D2, NDUFA8, FCGR3A, THUMPD1, NIPBL, SERTAD2, MRPS31, RAB2B, SMS, MALT1, HARS1, TPBGL, TCAP, ZBTB21, PSMB8, ZFYVE26, TRMT112, ADGRD2, DPM2, DTX3L, PRKD3, ETFA, DHX15, EIF3M, CCDC50, MRPL43, UBASH3A, NDUFAF4, RASA1, ICAM3, IL7R, DAZAP1, VPS51, GTF2I, MGST1, ACTR3, FN3KRP, LRIF1, CCDC63, RIOX1, CIB1, NSMCE1, ZCCHC9, FMR1, YJEFN3, JAML, COPS5, ACBD3, RNASE3, ZC3H7A, MOSMO, KLHL15, MAPK8IP2, FASTKD1, PIBF1, MAP4K4, AJM1, GPR183, ANKRA2, ZNF275, GMFG, SDAD1, GNRH1, MED6, ZSCAN16, TVP23B, POLR2H, GALNT1, MIGA1, TOMM70, SELENOS, ZNF514, CXXC5, ESAM, EZH2, PNISR, CHCHD1, THOC2, DHX33, TRPM5, EIF3G, FKBP11, SACK1A, SRFBP1, VIM, BFAR, AMPD2, RPS3, CBX1, KMT5B, NIBAN1, DNAJC7, ARHGAP9, RNF125, CUTA, SHISA7, CCAR1, PSMA5, ZNF260, NMD3, TMEM181, EDF1, BAG5, HELLS, ART5, PSMD14, AGO3, ZC3H12D, RALGPS2, SLC26A6, MCM7, PJA1, EP300, MACF1, OR2I1, RINT1, PLPP1, MBTD1, IQCF6, DDX41, NOM1, RPS7, KARS1, PRM2, NKX1-1, OPTN, RAB3IL1, LTN1, MS4A14, PYCARD, GLIPR1, RPL31, CD7, CTNNB1, RBM22, CEMP1, PLEK2, TOMM20, ACADM, PDCD4, ARHGAP23, CERS6, GARRE1, MLEC, PDHA1, POLR3F, RHOT1, SEC11A, KCTD12, CNIH1, TMEM268, FMC1-LUC7L2, PSMD12, METTL3, XAGE1B, BCLAF1, IL34, MCUB, RPN2, ATP1A1, UBE2E2, IGF2R, C2orf76, CREB5, DHX36, VPS37B, ZNF814, XPOT, DPEP2, UBAP2, LACTB2, SYF2, SATB1, ECHS1, ZMYM2, EPB41, TIMM9, ILKAP, WDR43, PBX3, MT3, ALG11, PDCL3, NAPEPLD, ANAPC5, SLFN11, ERVK3-1, ENPP7, CELA2B, PDP1, FECH, MTDH, ERCC5, MED13L, YIPF5, CDK7, NPBWR1, FAM107B, ZNF136, ABCA13, ALDH9A1, RBBP7, PABPC3, ZNF57, TRIM58, UBE2E1, ZNF493, SRSF11, IGF2BP3, HLA-DRA, GALNT11, CD96, RPA3, PSMB10, GNL2, FNIP2, STXBP3, ATP5IF1, BMI1, DNAJB14, MISP, KCNF1, HMGN3, PGRMC2, HTR3B, CLEC2D, CASP8AP2, TLR6, GLRX2, TMOD1, ZNF432, UHRF1, HIBCH, RPL3, COQ5, PARP12, EPN1, NUMB, BICRAL, LY75, NAA25, MORF4L2, MRPS24, AK6, FNDC4, RPL24, PHGR1, AGPAT5, RCN2, ZNF140, SSR2, FAM13B, ARSI, PCNA, OXNAD1, MAGOH, NSA2, HEATR3, ICOS, CD2, TOGARAM1, AGAP4, CEBPZ, GDAP1L1, TMEM255B, OTUD6B, PSMB9, HDHD2, SELENBP1, SNX2, CAPN7, ASF1A, USP8, MGME1, HSPBAP1, COX7C, FOXO4, KLF10, PDSS2, CCNB1IP1, CFAP107, TIAM2, GPX7, BTAF1, SLC22A11, RPL22L1, ZNF564, SCML1, SPATA31G1, PTMA, HMGXB4, EVL, SELENOW, PAXIP1, PSIP1, ARMC5, GYPE, NICOL1, NXT1, RRP36, ZNF439, VPS26A, TDP2, C12orf57, CCT2, FBXL20, TIPE1, DPYSL2, FLVCR1, CD19, TOPORS, DSN1, PLEKHN1, CA2, ADIPOR1, ETFDH, SIDT1, MTHFD1, LRPPRC, TMEM123, RBM28, SUCNR1, ZNF791, SLC38A5, RPL13A, PHYH, RBP2, ZXDC, FAM50A, SHOC1, CTR9, KBTBD8, PRKCQ, GOLGA6L1, GPHRA, HEATR1, MTIF2, ABCE1, NDUFS4, SLC30A7, PSMC6, SLC35E2B, FAM193A, ESYT1, GORAB, RBM7, SLC6A16, CDC23, PRIM1, MAP3K4, HINT1, TTI2, NIPAL4, TTF1, SEC61B, FAR1, MKKS, TMEM256, NDUFA13, CFDP1, POLI, PRP4K, ZFP62, EEF2, PBX1, BTN3A2, MYOZ1, PHB2, NRIP1, ZNF708, FAM186B, EEF1B2, MT-ND6, ASTE1, C2orf42, HNRNPU, ADAD2, HMGN1, RNPC3, GPI, HSPE1-MOB4, HERPUD2, FH, KLRC1, ADRA2B, RCN1, PPP1R8, TSPYL4, CD3D, GLO1, OSBPL3, GIN1, GTF3A, SLC25A39, SREK1IP1, RSL1D1, LYPLAL1, KANSL1L, ARHGEF3, NFKBIZ, ZCCHC10, CA1, KEL, ZNF184, TENT4A, HEPACAM2, HDAC1, TARDBP, DMTN, QRSL1, BCAM, APIP, SHPRH, MRPS22, DONSON, SLC35A5, ZNF700, LENG8, PCMTD2, MAP4K3, CCT6A, GINS1, PPAT, ZBTB2, VEZF1, GGNBP2, MCOLN1, CTSG, DBI, CD81, CISD1, EIF2S3, ACYP1, GYPA, ATXN2, ATIC, TM7SF3, ZNF652, EEF1D, ERMN, SNX30, SRGAP2B, EBNA1BP2, BARD1, TSLIG3A, SIMC1, RPL19, MDN1, ABHD17A, PLD2, LYPLA1, TRIP4, MRPS35, SMCHD1, PLD1, SGMS1, DEGS2, ZFAND1, BORCS7, HNRNPA1, SACS, TATDN1, IMPDH2, CBLL1, SNRPB, PRPF4, AKAP11, TSPO2, KRT3, TBC1D10C, CCDC142, RPL8, ZCCHC8, ANKMY2, LSM14A, WBP4, MPHOSPH10, CASP3, TRIM59, FATE1, TBC1D21, IMMT, FUNDC1, CLK4, PRPF38B, GTF2A2, NOSIP, REEP2, UQCRC2, CBX3, TMEM258, SLC15A2, TCEAL8, NUP58, RACK1, SCAF4, KLRF1, OPN3, NUDT19, FRAT2, PDIK1L, NEMF, PNMA1, MPEG1, PRSS22, OFD1, RBBP8, LEO1, CCR7, PSMB4, USP16, LEMD3, PTDSS1, ALYREF, SMAD4, CCNB1, USP3, ZNF623, ZHX2, MAP3K5, TASL, ZNF367, ANKRD27, CCDC25, RAD51AP1, ZNF232, BIRC6, ANKRD46, KIF11, TOB1, SLC6A8, EAPP, RRN3, PRPF39, ADIPOR2, RPSA, CNBP, CD14, COPS6, SOD3, ZNF776, CCDC91, ILF2, PPCDC, UBE2D3, SMAP1, C17orf75, EIF3L, LOC728392, USP11, RAP1GAP, RSBN1L, PAN3, C2CD5, FBL, APPL1, ABCA5, CNTRL, NAA20, CEPT1, MRPL30, TMEM128, TMSB10, FASTKD3, SSRP1, TRMT13, DYRK2, RPS5, CIPC, LY86, LRCH3, PIGB, HEXB, GLCE, PRPS1, MASTL, GPR137B, NELFB, ZNF266, ALDH8A1, HSD17B7, MYL4, GON4L, ELF1, NDUFB5, FPGT, BIRC3, RMDN1, PPRC1, MAD1L1, METTL18, TCF4, MBD4, SMIM20, YWHAB, GYPB, ZDHHC16, TMEM158, CARMIL3, EXOC1, CASP6, PSMC2, ALG6, NPM1, SP100, PSAPL1, C16orf89, CERK, SLC25A45, LIAS, STXBP5, RTRAF, RAD23B, GLOD4, VARS2, PIK3C2A, ZNF805, NUPR1, SNRPG, WAC, IPCEF1, LCMT1, LSM8, TSLIG1, ZNF274, PPP1R2C, DDX5, AHR, SEH1L, GNPAT, TPRKB, ZSCAN29, C2orf69, PAN2, COMMD1, SLBP, ACD, USO1, HOXC8, IL3RA, SS18L1, DNAJC6, MTF2, TNS1, EBLN2, EPRS1, RFC1, SLFN13, BLNK, CEBPG, SPINK4, SLC14A1, UNC50, RNF166, EIF3I, TCERG1, GPAM, OXSM, KIZ, ZUP1, SNX4, CD247, L3MBTL3, RPS25, GIMAP2, SMAD5, CMSS1, RIOK1, PRMT6, RECQL, STK25, SLC25A6, SLTM, BORCS5, NLRC3, STARD7, N4BP2, DPM1, AGL, RPL34, PPP1R16B, CRIP1, GPATCH1, NUP153, UBE2K, ATP6V0E1, PTPRC, PLEKHO1, TLE5, EOGT, CHD8, CSTA, DPY30, CHMP2A, TRMT10C, OARD1, TMEM63B, GJB1, WNT10B, SUCLA2, PRMT3, NGLY1, IPO7, SNAPC1, SYPL1, VPREB3, PIK3CB, TTC9B, KLHL28, TLCD3B, BAZ2B, SF3B1, MRPS9, EBF1, ARMCX3, ENC1, TRIM17, PABPN1, ANXA1, WWP1, DDX18, VGF, GNPNAT1, GALK2, XRCC5, BRD2, CLK1, P2RY8, TBCK, SLC18A3, DDHD1, HOXA11, KDM2B, KMT2E, ID2, PTCD2, PHOSPHO1, GATA1, TCF7, C11orf16, PSMC5, AMMECR1L, FAM169A, OCIAD2, PLGLB1, KIAA1191, USP1, S100A10, PIK3IP1, BARX1, BID, RAN, CEP192, ATP6V1H, CENPK, PRIMPOL, RPS2, TMEM14C, C1orf105, KRT10, MSANTD2, GPR52, TRMT61B, ANKRD13A, LAX1, SMIM5, SNRNP48, RBBP4, SACM1L, INTS2, DIS3L, RRAS2, CCDC92, RCAN3, MSH2, RBIS, THEM4, RPS18, LIPT1, NDUFA9, HNRNPA3, PI4KA, EIF2A, ABCG2, LDAH, PHF11, SHTN1, UVSSA, LEPROTL1, DOCK11, GOLGA5, ECI2, CLDND2, UAP1, LPIN3, AKAP19, ERCC3, TMEM260, TBX1, HLA-DMA, N4BP2L2, LDLRAP1, ZNF195, ZBTB20, CBR4, PKN2, TAF9B, UBR7, SMIM19, ANKRD36B, NDUFB8, MRPL58, ATXN1, CHMP7, RPS29, CD3E, ISCA1, DNAAF10, PRKRA, TMEM267, WDR82, SCYL3, ZNF420, ALPK1, KIFBP, ZNHIT3, UCHL3, NT5C1B-RDH14, BBOF1, TECR, HMGB1, C3, MAP3K1, MARK3, PTMS, NAF1, ZNF101, ASPDH, MDH1, HDHD5, POLR1C, RPS6KC1, NFU1, C1QBP, INTS6L, ZNF512B, KANSL1, MRPS2, BLOC1S2, TBCCD1, MS4A5, GPR18, INSRR, PRPF8, CRB3, AKAP10, ITGAL, MEST, MAK16, NCOR2, MLXIPL, VCPKMT, CCNH, SCN3A, RPS24, C15orf61, RBBP5, HIKESHI, CERT1, ZNF600, IMMP1L, IL32, PAK1IP1, SP110, SMIM15, GPALPP1, ZNF121, UBXN2A, AIRIM, CEP350, CENPC, DOCK10, SSC5D, TAF5, TACC3, NARS1, FCRLA, CRMP1, NDC1, SLIRP, KLRB1, TTC19, METAP2, RGS9BP, ANKRD55, LNPK, TNRC6B, NOL8, HACD3, RCOR2, STAM, NAGK, HMMR, KIF14, KLRC4-KLRK1, GNLY, IARS1, RPL27, TGIF2, GLRX5, LTK, ZNF148, KIF12, PHB1, GMPR, RHOV, ZNF561, TRAPPC10, TDG, RPL12, DTL, SDHAF4, RNF138, FDPS, REV3L, ATP5F1C, HAUS3, SEC31A, EXOC8, SYTL1, MRPL3, SEC61G, BLOC1S5, TBC1D24, PIN1, CMC1, SPIN1, TOPBP1, CYFIP2, PIK3R1, ECPAS, NPEPPS, CFAP20, RPL36, FYN, PDCD6, TUT7, ARHGEF18, NUDT16L1, VCF1, KYAT3, NDUFB6, CD72, EID1, CCDC112, ITGA4, ABHD18, IARS2, SCFD1, ZNF782, POLR2K, BTNL3, STRADB, RACGAP1, ZNF468, CMTR2, PKD2, TMEM263, TMCC2, ZNF277, MTMR9, MAP3K8, MED29, SAC3D1, COX16, MYL10, SPRED3, CDC34, CPT1C, RPL32, ARHGEF6, KPNA3, RBM5, ITM2A, SLC35A3, PRPF3, MRPL19, SEPTIN7, CCDC43, TRAPPC6B, AKR7A2, MRPS33, USP34, KPNB1, CPSF3, GTF3C6, FAM216A, MRPS28, SGPP1, BRI3BP, CRYBG3, SMDT1, GPR171, KMT2C, SMARCA5, SPAG1, MCEE, PLA2G2D, SLC1A5, TTI1, ZHX1, IQCC, BRD3OS, SPX, PLEKHA1, RPS27, SASS6, RAB14, NFAT5, ZDHHC6, RC3H1, MRPL45, FAM3C, GOLGA4, DARS1, COX6C, PSMA2, POGZ, PVRIG, PTCD3, CHMP4A, MRPL32, POLR2D, POGLUT1, UTP3, SLC25A3, HYCC2, ADAMTS16, CRIM1, CCZ1B, LYSET, DNAJC15, PDHB, MRPL33, SCRIB, ORC2, IGF2BP2, REXO1, H2AZ1, TRIM52, TMX2, PCDHA10, ZMYM4, SLC16A7, DPF2, MRPS17, CCDC59, CISD2, PHAX, PRODH2, CCDC69, ACKR1, PUM1, ANKRD17, CENPW, RNASE6, FCMR, ETV4, SLC39A10, ZYG11B, CDC25B, ARID2, DCPH1, EED, ZRANB2, CUX1, NDUFA6, RHOH, ZNF182, TCF12, CD52, DLD, SCAF11, PRAG1, TCF15, NME6, ABHD16B, CCT7, ESRP2, CD93, NRDC, TMEM243, TRMT11, GPATCH2L, ADO, SEC24D, METAP1, FAU, YOD1, LDHB, LINS1, SNCA, FAM133B, HLTF, VCAN, DDX1, OR10H1, BCAT1, TMEM86B, PDIA6, RUBCNL, POP5, ZNF14, FBN2, ZNF813, FCF1, RAD50, IMP3, APOBEC3C, AGA, MRPL22, BEX2, HDGFL1, ZFYVE16, DMXL2, CCL25, KANSL2, TMEM147, UGP2, HSPB9, RHCE, RBM39, SLC18B1, MTRES1, SLC46A3, GBP2, CPNE3, LRRFIP1, NPIPA5, ALG8, S100A4, JADE1, PPP2R3C, LSM5, MAL, E2F5, NUCB2, OSTC, MITD1, KDM4C, DDN, TRAF3IP3, NUP42, SUCO, OSBP, AK3, LOC100996696, ICE1, LYPD1, ABTB3, BTBD18, ZNHIT6, ABRAXAS1, BBX, NUP35, TIGD2, LY6D, CRYZ, SRD5A1, PRPF38A, USP37, HACL1, CA9, MS4A7, CEP57, TSPAN5, EVPL, PHF20L1, GIMAP7, TIPIN, ATRAID, STK39, WLS, MRPS18B, FOXA2, MCCC1, HAMP, JAK1, ACTL7B, PPP2R5E, CD27, POLR2G, LYST, C1orf52, ERP29, METTL21A, ZMYM1, CATSPERH, TMEM59L, GMCL1, TENT2, SMN1, MARCKS, PUS7, SLC20A1, F5, WDSUB1, YBX3, TOMM5, LCOR, SRGAP2C, LSM2, PCED1B, HNRNPAB, NUTM2B, AMD1, NFX1, NDUFS5, MYOG, MRPL10, ZNF638, RFX7, SEPTIN6, RASA2, EFNB1, SAXO4, WASHC3, TSPAN13, CCNG1, HELZ, PTPRCAP, WDR73, RP9, SARAF, RNF11, AQP5, PRR11, YARS2, TTC14, TRIM38, OIP5, SGK1, UBP1, PSMB7, MS4A1, CYP4F3, TRIM13, SETBP1, SH3KBP1, TBCA, GIMAP4, OSGIN1, AHSP, THYN1, MRPL46, ZNF354A, LRTM2, TMED10, TAOK1, RUFY2, ATP1B1, C8orf76, PLEKHA2, MYLK2, USP14, KHDC4, JAGN1, COMMD2, EID2, UBE2Q2, ARRDC3, POLR2I, AIMP1, NDUFAF1, CYP4F22, C16orf54, RPS21, TIPRL, SWAP70, ZWILCH, BBS10, UQCRQ, MGA, CD180, DUSP15, ZWINT, ZNF281, ZNF879, ADAM10, ATF7IP, INTS8, EIF5B, IMP4, ISOC1, RRP15, IER2, OSBPL11, NDUFS6, ZNF320, ZFAND6, GDF2, PPIL4, HDGFL3, AKR1B1, CHAMP1, LRRC69, COG3, ZSWIM9, DENND2D, TTC3, GGTLC2, IL10RA, RRM2, UGDH, MIB1, PI16, CCDC6, GZMK, ZNF302, CRTAM, CLNS1A, USP47, CENPL, GIMAP6, PLEKHM3, CTSO, MRPL57, ELOC, ZNF587, LTV1, SON, TENT5C, EIF5, GALNT9, EMC2, ADSL, SPTB, SUMO4, DCAF12

Column: pone.0315219.s005.xlsx-LIPT1-symbol
Genes (1552): PRPS1, PSMA2, EFNB1, LEMD3, HCAR3, GIMAP7, C12orf75, GZMA, NEDD1, SEPTIN7, MRPS28, MRPS35, RPL36, SMC6, IPO7, TRIM13, GPHRA, C3, BRCA2, WDR75, GPR18, OMA1, BEX2, KATNA1, SCO2, MTPN, PRPS2, UPRT, NCK1, RARRES2, EID1, PYROXD1, KIF12, NRBF2, N4BP2L2, VAMP8, ZNF524, IGFALS, RAB39B, SNRPD2, ENOPH1, NALF2, PTCD2, SLITRK4, SARAF, MARK3, LACTB2, THAP1, FPGT, LY75, ZNF623, PLD2, RSL24D1, TXK, MPHOSPH9, APOL3, SAXO4, TM2D1, SPATA31G1, MINDY2, RUBCNL, PIGF, PRM2, FYN, ZNHIT6, CELA2B, LMBRD1, ZNF354A, ADO, LCN8, TM2D3, RNF20, ACTC1, C2orf69, PLGLB1, SLC25A5, RAB4A, OSBPL9, EEF1G, PARK7, HAUS3, FAM194C, AQR, PLAGL1, B4GALNT2, TBCA, RGS2, SLC25A33, CMC1, EOGT, ZDHHC6, YWHAQ, ANKRD27, MSLN, SLC6A19, SEPTIN6, SLC20A1, ORC2, SCT, PSPH, TM2D2, CBX3, EXOC1, TMEM68, CD1D, DDX23, SRD5A1, METAP1, TNFSF10, GTF2H2, EP300, GLMP, MRPL10, PSMB7, NOA1, PCMTD2, GGPS1, HDGFL1, TRIM33, CEP135, MOAP1, CERK, IFRD1, CYTIP, BTLA, ADRB2, NELL2, NMRK1, CASP6, CST2, HAUS6, DNAJC5G, SERPINA4, NT5C1A, ZAP70, PRODH2, IFIT2, SLC37A3, DDX60L, PAN3, CHRND, RNPC3, GNPDA2, TARDBP, ID2, SS18L1, TAF11, BTN3A3, MITD1, IMPA1, PSMD12, CCDC92, C1orf52, ECI2, SPIN4, CCR2, ZNF200, IL15, SEC24B, CATSPERH, LSM7, BCLAF3, KGD4, NDUFB5, PTER, PATE2, CCDC63, CPT1C, FBXO33, ZNF367, NLRC3, RPUSD4, MAPKAPK5, FUBP3, SPACA4, NUDT15, DPEP2, PPCS, LRRC47, WDR54, PSMB9, ARID2, RINT1, FMR1, COMMD8, EAPP, SNRPG, SRSF4, MRC2, SLC39A10, LURAP1L, ZNF587B, EEF1B2, PHF11, SMS, BTBD18, POP5, ZNF205, SLC25A32, JAML, IL22RA2, CHMP4A, SIMC1, DOCK11, EAF1, ATG5, SMCO1, RBP2, TCAP, HSD17B7, KRT86, PKD2, PHKB, MRPS33, HENMT1, SKI, COMMD2, CCNH, LRRC69, HMGXB4, ALG8, UCHL3, RBBP8, CCT3, ABHD3, GPR183, MDH1, MGST1, HMGN1, GOLGA5, POLR3F, NCOR2, BZW2, HMG20A, NUP153, SNX4, RPL3L, H1-10, EIF1AX, SCN3A, ARFIP1, TTC19, TBK1, ATP1B1, STARD4, BTNL3, RBM7, RBM12B, TMEM41B, NUP107, NELFB, SCAF8, ZNF274, NUCB2, DUSP15, KIF2A, C12orf57, RMDN1, MYOG, FCRL1, NSMF, ZNF468, POLR2D, PGGT1B, PKN2, HDAC1, PEX1, IFIT5, IMMP1L, HMGN3, ADGRD2, PPP1R21, ZNF322, CFAP20, TMEM14A, PNPT1, TMEM138, KCNN1, LCORL, DEK, MAML1, OAS1, TENT4A, ARHGEF16, JCHAIN, MRPL46, DENND2D, PJA1, PSMA4, LRTM2, MTHFD1, KNTC1, ABCA5, TERF1, MAP4K3, TCEAL8, KLRF1, PRPF3, STARD7, SMC2, C17orf75, CCL22, NPIPA5, SSB, FABP5, BLOC1S2, PIGB, SNX2, PPP1R8, LTK, MPEG1, ZNF45, SASS6, HERC5, FZD9, ZC3H14, TGM6, APIP, MAGEH1, GPN1, ZC3H12D, PTPN4, GZMH, NSA2, ACVR1, ZNF14, SLFN11, RPL6, APOD, MANSC1, MME, DDOST, APOBEC3A, SHCBP1, SMNDC1, RAP2C, GPR52, SELENOH, NAA50, GCH1, EXOSC8, NME6, RNF4, CD38, HNRNPU, GMCL1, H2AC6, INTS8, ATP10D, PLEKHN1, CENATAC, RRM1, NOL8, PIGW, SAMHD1, LDHB, BRI3BP, OCIAD2, MSH2, BBS2, THAP12, USP9Y, RASA1, TMEM243, SLC38A9, DHX15, SLCO2A1, ERMN, MRFAP1L1, SCP2, NCEH1, EDEM1, CRNKL1, SPCS1, BET1, GALNT11, TGIF2, HELLS, AMD1, RPSA, SPAG1, ZNF700, SDR39U1, EID3, IKBIP, ATAD1, GGTLC2, E2F5, TDP2, PSMC2, N4BP2, HLTF, SSU72L6, SLC25A6, FAM76B, MCUB, TNFSF13B, AGXT2, PDHX, SOD2, BAZ2B, IQCC, MT3, OFD1, NNAT, TRPM5, SEC11A, PRIMPOL, MED6, KIAA1191, YTHDF2, P2RY8, CD2, ZNF559, ZNF780A, CRYGC, RHOT1, UBXN8, ZNF791, RTRAF, IARS1, CIB1, NDUFB6, NTAQ1, MBD4, ZMYM1, MLH1, TOGARAM1, MFN1, DYNLT2B, ZNF227, SPTSSA, PRDX4, RACGAP1, KLRB1, PIBF1, PIK3C2B, XRCC5, FCGR2B, SNX10, KRT10, LUC7L2, NFXL1, SYPL1, ZBTB2, RPS24, TMEM14C, C1D, SERP1, IL34, OPN3, SRSF10, EED, HEATR3, TMEM71, MINPP1, SOX10, SHTN1, USP4, PRP4K, ZNF654, NAGK, PCDHB12, MRPL58, A4GALT, METTL23, FCF1, GOLGA4, SMARCAD1, MRPL42, RFC5, PRIM1, GALNT9, AIMP1, CASP4, GSAP, TTC13, SMURF2, SENP7, SNRNP48, PSMD6, GSKIP, LEPROTL1, EIF3H, PCDHB9, ZNF84, GLT8D1, MED4, MRPL3, EIF3C, KRTAP4-2, FGFBP2, TRMT61B, POT1, ALDH9A1, SEMA6C, AIRIM, SMIM19, ANKMY2, CCDC25, NKIRAS1, HAMP, SAA1, VGF, FAM216A, GSPT2, DDHD2, DOC2B, POMP, ARHGEF3, PLEKHF2, CRYZ, COX6C, ZNF101, LTV1, VCAN, MTERF3, RANBP6, TMEM126A, LCOR, CPPED1, RRAS2, CLEC2D, PSMB10, SLC30A1, C2orf76, GNPAT, MS4A1, MTMR9, NUF2, ZNF57, ST3GAL5, LDAH, GARRE1, METTL4, ADAT1, EDEM3, GJD2, ADNP, TOMM70, THEMIS, ZBTB6, RBM28, CASP7, XAGE1B, CCNG1, GORAB, BMI1, DDX5, B3GNT3, APPL1, RNF135, FCMR, GJD4, ABRAXAS1, LSM5, PCNA, IL7R, TRIML2, ITGAV, MAP3K4, SGMS1, VPS4B, DFFB, HSPE1-MOB4, EVI2A, MANBA, RAD23B, CDK5RAP3, FBL, LYPLAL1, CKS2, RTP4, REG1B, TOX2, MASTL, GIN1, MAP3K7CL, CDCA7L, ZNF266, SCYL3, C16orf89, HDHD2, JAG1, DPY30, SUCLG2, GPR171, CUL2, HPS5, NUDT19, DLAT, PFAS, ZRANB2, FUNDC1, DBR1, KCNF1, OR1F1, POLI, UHRF1, KLK14, CCDC6, SPPL2C, GEMIN5, PPID, NOL11, TRAF3IP3, PSMD14, BORCS7, SLC35A1, KANSL2, PDIA6, TMCC2, LINS1, ABHD13, CUTA, RALGPS2, RPL10A, PDHA1, CAPN7, TBCK, NLRC5, FMC1-LUC7L2, ZNF329, DNAJB9, C17orf58, FAM220A, CCT2, P2RY10, LEO1, GCNA, FAM8A1, CD180, SKIC8, ETFDH, RELCH, ORC3, ZNF565, TMED7, HELZ, ZNHIT3, BEX4, FRAT2, GTF3C6, TMEM128, MRPL15, ZNF561, ADAMTS16, HSPA8, SP110, NUBP1, IFI44L, PPP1R16B, DNMT1, ZNF121, MRPL13, AGA, INPP1, MCEE, RHNO1, DOCK4, TRNT1, PKIA, C15orf61, NAA35, UFSP2, ZNF143, MKKS, ARL5B, FAM169A, NFU1, ZBTB21, RBM12, CD164, OLIG1, BTN3A2, LCMT1, NAXD, MRPL19, LYSET, C12orf43, PI16, GIMAP2, TCF15, METTL2A, NPM2, PPIL4, SEC16A, KIF11, STXBP5, SUCO, SIDT1, ZNF304, BZW1, NMI, NIPSNAP2, RPL22L1, PCSK1N, TIGIT, SMARCA5, TTC9B, PEBP4, GUF1, SLAIN1, RNF217, CCDC182, OIP5, RBM6, FH, MCCC1, EPG5, ARL1, GOLGA8N, DNAJC25, RPRD1A, ORC4, CYP4F3, NEMF, BACH2, PIGA, EBPL, PHF5A, ARMC5, ZNF782, ICOS, RUMY1, VPS26A, LIAS, PI4KA, SIRT1, CCR7, C1GALT1C1, NOC3L, DDX21, COA5, ADSL, SNX30, CD96, SHPRH, DARS1, DPYSL2, IVL, ALG6, SMIM20, TBCCD1, UXS1, SLC38A6, TOMM20, TRMT10C, UBA5, ZNF558, RFC4, FAM170A, RAP1GAP2, MSI1, XPOT, TRMT13, ZNF763, SOD3, BRD3OS, PYHIN1, COQ5, PRR29, ZBTB41, CLDND2, ABHD16B, NAA20, CEBPZ, TOP2B, STK26, HSPE1, NDUFA12, RPS7, KARS1, KRTAP4-5, PRMT6, PROP1, PPCDC, STXBP3, FSAF1, SGPP1, ZFAND6, CDC16, SMAD4, GABPB2, ANKRD28, UBLCP1, POLR3GL, CD160, MBIP, ZNF267, SACS, SNX14, FBXL5, DRC4, SEH1L, ADA2, UHRF2, SELENOS, VAMP4, TIPIN, C1QBP, ANKRD13A, OTUD6B, FN3KRP, ADAMTS14, YTHDF3, TOB1, LARGE2, LCLAT1, RWDD3, KHDC4, ADGRE3, SRP9, RECQL, DUSP6, ZNF879, NEK7, GON7, KCNMA1, SLTM, ARHGEF18, IQCF6, ELOC, SPATA25, CA9, SYF2, SKA2, ZNF813, PRKX, PPTC7, SNRPF, BPIFA3, NIPSNAP3A, TMSB10, DENND6A, SUMF1, SDHAF2, PDCL3, ZNF350, BOLA1, KCTD3, TTF1, ASAP2, ARL5A, CCDC28A, KPNA2, QPCT, EFCAB7, GLO1, LOC728392, TAF1A, BLNK, KLRC1, KBTBD6, RPS4X, HOXC8, ABCE1, CCNB1IP1, PRMT3, SESTD1, UGDH, RWDD4, IL10RA, FHIT, EID2, C6orf120, TIMM9, TMEM170B, NT5C1B-RDH14, SLC25A43, ERCC5, STAT1, MRPL34, TIGD2, RNASE4, RNF215, NUP85, SHLD2, ZNF587, USP37, ART5, EMG1, CRB3, FAR1, IARS2, SERINC5, ADRB3, GGH, MCUR1, GOLGA6L1, YJEFN3, ATG4C, OXNAD1, SLC39A5, C8orf76, ZNF684, C11orf16, MAGOH, NKX1-1, XAF1, CASP1, FNDC4, PLAAT4, ZNF302, RSPH10B, LIPT1, CBLL1, RNF125, CHPF, CETN3, UMAD1, HSPB9, GTF2A2, ZNF706, SLC37A2, HAUS1, CRIM1, CD48, DBF4, MALT1, ZNF439, OARD1, IER5, SLC35E2B, CIDEA, HLA-DQA1, SPAST, GPN3, GIMAP6, ARHGEF37, WDSUB1, HVCN1, RMI1, EIF5B, NFX1, REV3L, ARL14EP, PANK4, TMEM268, ALDH8A1, RPL35, GHRH, PRKCQ, PCSK9, MSANTD2, HDGFL3, HARS1, MYOZ1, BTAF1, PIGH, CLK1, MAN2A1, TMEM69, PALB2, FLVCR1, ACADM, ESRP2, KLHL5, WNT10B, ABCB10, TSNAX, ANAPC4, GOLGA6L4, THUMPD1, LAPTM4A, RAB11FIP2, NSRP1, IRF1, METTL21A, FCGR3A, PPT1, TECR, IL32, FAM133B, PPP1CC, STAT4, AGL, KEL, EFR3A, PRPF39, ZFP3, MICB, PPP2R3C, FASTKD3, ACD, GLOD4, TMEM267, GMNN, MS4A5, MOSPD2, IGSF9, ZFP69, EOMES, MRPS17, PHYH, SRARP, RPA2, CENPC, HMMR, MIGA1, UAP1, TNNI3K, LOC100996696, CD3D, SGK1, CARMIL3, EIF2S1, RBIS, AKAP11, SOAT1, PSMG3, CXCR2, CIAO2A, SLC35A3, DYNLT3, ATPAF1, STT3B, ABRACL, TMEM263, ATP2B1, FAM186B, TLCD3B, RIOK2, PLEKHM3, SLC18A3, B4GALT2, CYP4F22, SPOPL, SLC71A1, GIMAP4, UBE2E1, GMFB, PGRMC2, ITIH2, NOM1, HACD3, PSMG2, IMP3, KYAT3, OSBPL5, RAD51AP1, NOD2, ITGB3BP, UBA3, RPS25, CCDC91, LDLRAP1, TRIAP1, FCGR3B, POLR2K, INSIG2, PRAG1, RBBP7, ZNF600, DMTF1, UBE2Q2, HIBCH, CDC7, EMC2, SMN1, CWC22, MISP, DPF2, PARP12, FBXL20, CD28, ETAA1, DDN, DDX1, STK39, INTS2, YEATS4, TRAPPC6B, RPS27L, CHMP5, ARRDC3, GPRASP1, FNBP1, RBM3, CD69, IRAG2, ZC3H8, TRIM56, CX3CR1, SDHAF3, CEP76, HSPA6, ZNF776, MGME1, ILF2, PPA1, EVPL, PDIK1L, TOPBP1, LYRM7, NIT2, EBAG9, TRMT11, GLCE, CLEC2B, RNF166, PROK1, UBR7, KRTDAP, CCDC43, NDUFAB1, KANSL1, CDKN1B, NAF1, MATN4, PSMC6, NRDC, VRK1, CCL17, OSBPL3, CISD1, ZNF708, ZNF512B, TSPYL4, PBDC1, KCTD9, PPIP5K2, FGL2, BBS10, UNG, GTPBP8, NEXN, RRP15, ZNF12, XAGE2, LPXN, CDR2, PAN2, CRY1, SUCLA2, MIS12, TRIP4, ARHGAP12, SMIM15, CBR4, ABCA13, ZCCHC9, PIP4P2, IMMT, SLC22A11, ABCD3, CA5A, NOL7, FASTKD1, PLEKHA1, PDHB, TRIM59, LRRK2, CHAC2, CRLF3, KIZ, ACTL6A, PIGP, RIOK1, ZBTB34, KTN1, ZNF320, PLPP6, NHP2, EID2B, NDUFAF1, RPL4, C1orf174, SERPINA5, FJX1, TMEM123, ITK, CTCF, ARMC1, BLOC1S6, CRMP1, RNF139, CD52, MYC, CAAP1, CMTR2, HSCB, PDCD6, ZNF420, CTR9, RCAN3, AKR1B1, SMAP1, BCAS2, IMPDH2, EIF2A, GPR65, ACOT9, FAM217B, HDHD5, TDG, HSPBAP1, STK38L, WWP1, MRPL45, LGMN, CNTD1, SCML1, TPRKB, UNC50, RFK, HIKESHI, CALB2, LILRA5, LMO1, NDC1, PCDHA10, PHGR1, MRPL1, RFX7, CDKN2AIP, DCTD, SEC24D, EPS8, ATRAID, ANXA4, IFI44, UBQLN2, LYSMD2, FBXO3, DLD, REPS1, TSHZ1, KLRC4-KLRK1, CYP26A1, CARTPT, TMEM255B, RGS18, TC2N, TAF5, LCK, EZH2, PPIL3, LYSMD3, TRAT1, NR1D2, SLU7, PPIL1, OR51I1, EBNA1BP2, MFAP1, PEX11B, ANKRA2, SLC18A1, MYLK2, TRMT10A, WDR82, C16orf54, MX2, MRPL18, XPO1, C20orf204, BCAM, ACYP1, KMT2E, CSTF1, PBK, UBP1, NEURL3, HPD, NIF3L1, P2RY14, DUSP11, ANKRD49, INTS7, MDH2, DONSON, WDR20, TAF1D, PSAPL1, RBM4, GGCT, NUP35, PCID2, RFC1, ZSCAN29, PARP9, GZMK, KIFBP, ZNF100, C2CD5, TIGAR, SCOC, TRAPPC10, MLLT3, AK3, TMEM181, CYP20A1, PAXIP1, MTRES1, DYNLT2, YIPF5, OXCT1, CNBP, TRIM22, CBX1, OSTM1, WHAMM, NAPEPLD, CPOX, MRPS30, ZFAND1, COG5, ZNF432, POLR2G, NDUFS5, CRTAM, TMF1, CD81, KLRC3, PTCD3, HEATR5A, ZNF680, SNRPB, METTL18, BRCC3, TUT4, CD46, MAK16, KLHL15, GPBP1, OSTC, NAT1, BLOC1S4, ZNF687, CPN2, ZBTB1, ZHX1, MAP3K8, SBDS, DCK, NAE1, PLPP1, DNTTIP2, DERA, C8orf44-SGK3, TTC14, ARMCX3, UBE4A, CCDC112, FATE1, ISOC1, DIS3L, TNFRSF17, TSPAN13, NUMB, ZCCHC8, GPALPP1, LACTB, OR10A5, ZNF140, FERRY3, PHAX, LYPD1, RRM2, DDX20, HOXA11, HNRNPA1, ZHX2, DDX39A, CFAP107, DCPH1, INTS6L, ANKRD36B, TLX1, POGLUT1, REEP2, CCZ1B, DDX60, MORC3, TIMCC, CRTC3, PNMA1, HMGN4, YIPF4, SYT6, PDE4B, UBASH3A, SRL, PCGF6, CLNS1A, TTI1, CCL5, HLA-DMA, CIPC, PRKRA, ASF1A, ZNG1A, CHCHD1, TMEM151B, HEXB, KLHL7, IFT25, EIF2B1, AGPS, SACM1L, ABCB9, CD27, MICU2, KLF10, DSN1, ASNSD1, PRPF8, PLA2G4A, DPM1, RAB9A, ERVK3-1, NIP7, MAL, NABP2, CD247, SF3A3, GPR158, GALNT7, CD302, FAM13B, KDM2B, EBLN2, NUP42, AP1B1, SRFBP1, RNF138, CDK7, SPRTN, BIRC3, ZBTB11, RAF1, TCEAL4, PHOSPHO2, ZNF766, SUGCT, AMMECR1L, ZNF260, DNAAF10, DROSHA, UGP2, USP14, BIRC6, RAN, GPATCH1, GIMAP1, OPTC, INTS13, HMGCR, MED29, HOXD11, APOBEC3C, LRIF1, TBC1D4, MTMR6, RAB33B, MTIF2, CLEC14A, PLA2G2D, PRPF38A, EVL, CNIH1, CASP3, GBP3, SETD1B, WBP4, SEC22A, NARS1, MRPS24, RNF44, C18orf32, RRN3, APLN, DOCK10, EGFR, NUPR1, RRM2B, DYRK2, ITGA4, STPG3, NOP58, LAP3, SH2B3, TEFM, CBX7, APPL2, SLBP, CPSF3, NAA25, EIF3L, NOG, ZFP62, NUP210, ATF1, CMTM8, PCP2, DHX29, METAP2, CENPK, DMXL1, CCT7, PUS7, TCF12, NDUFB9, STAM, ZNF184, POLE3, CCT6A, MOB1B, TVP23B, CNOT7, TEX101, HAT1, LRRN3, HAS1, RBMXL1, PRPF38B, WDR11, ZNF83, SNAPC2, PTMS, CEP192, OLAH, SUN1, C2orf68, CMSS1, CRBN, ICE1, SSC5D, SLC19A2, FANCL, ATIC, HACE1, CCAR1, UBR5, GK5, RASGRP1, ETFA, BARX1, ASPDH, TMED10, GNLY, PCED1B, TMEM168, SENP6, RIOX1, GBP2, AMIGO2, EXOC8, MRPL32, PSMG1, CCR6
